Paper: PMC12395845
Source: Rummagene, which extracts columns of genes from supplementary tables. Genes are given as human symbols even where the study used another organism, and not in the table's order.

Column: iovs-66-11-59_s003.xlsx-Sheet1-Supplementary_table_2_Gene_list_used_for_gene_scoring_analysis
Genes (113): FURIN KRT6A KRT31 LCE1A KRT16 KRT39 RPTN KRT19 LCE3D KRT25 SPRR1A KRT80 KLK12 KRT71 KRT28 CAPNS1 KRT77 KRT15 DSG2 KRT2 KRT37 KRT26 PI3 KRT1 SPRR2F KRT81 KRT6C KRT34 EVPL PKP4 KRT5 KRT75 LIPK KRT20 KRT78 SPINK9 KRT79 SPRR2G KRT9 KLK5 DSG4 KRT32 KRT12 LIPM SPRR2E PKP1 KRT24 FLG KLK14 CASP14 KRT86 DSC3 PRSS8 KRT8 KRT3 KRT17 SPRR1B KRT23 CERS3 SPRR3 PKP2 DSC1 LORICRIN TCHH KRT33A KRT7 TMEM79 KRT14 KRT84 ST14 JUP KRT83 PERP KRT13 KRT33B CAPN1 DSG3 KRT40 KRT72 KRT36 KRT85 SPRR2D DSP KAZN SPINK6 CELA2A KRT35 KRT76 SPINK5 PCSK6 SPRR2B PPL KRT10 TGM1 KRT27 DSG1 CSTA KRT4 KLK13 KRT6B SPRR2A KRT18 CDSN KRT74 KRT38 DSC2 PKP3 CYP26B1 IVL LIPN KRT73 KRT82 TGM5

Column: iovs-66-11-59_s003.xlsx-Sheet1-Unnamed_1
Genes (299): KRTAP6-1 TCHH SPINK5 ACER1 SPRR3 KRTAP4-11 PKP1 KRTAP3-2 KRTAP5-10 KRTAP15-1 JAG1 SPINK9 KRTAP12-4 SPRR2D KRT38 DSC2 KRT28 KRT33B PPL PRSS8 KRT19 KRTAP8-1 NME2 LCE4A LIPM KRTAP3-3 KRT15 HOXA7 KRT6A FURIN KRTAP10-4 MACROH2A2 PRKCH PCSK6 KRTAP29-1 DSG4 INTU EREG KRTAP5-11 PSAP MSX2 KRT84 KRTAP10-8 KRTAP22-1 KRTAP4-4 ZFP36 KRTAP12-1 KRTAP1-4 SGPP1 TP63 KRT1 KRTAP4-2 KRTAP13-1 CYP27B1 KRT81 LCE1A SPRR4 KRTAP20-2 REG3A KRT39 KRTAP9-6 NCOA3 CDSN KRTAP6-2 KLK5 YAP1 STK4 EXPH5 LCE1B HRNR KRTAP21-1 KRTAP5-9 KRTAP5-1 KRTAP1-5 UGCG SPRR1B ABCA12 LCE1E PKP3 LCE2D KRTAP9-4 RPTN WNT16 KRTAP5-3 KRTAP16-1 TGM3 KRTAP2-1 KRTAP5-4 KRTAP4-5 KRT5 SPRR2G LCE3E KRTAP19-6 SPRR2B ERRFI1 SPRR2A KRT3 LCE3A DSC3 KRT82 SAV1 KRT75 KRTAP10-10 CAPNS1 ASAH1 LCE3C KRTAP19-5 KRTAP19-2 KRT6B ALOX15B KRT74 DSG1 KRT78 KRT37 KRTAP26-1 CERS3 CTSK KRT12 ADAM9 KRTAP11-1 KRT79 KRT2 KRTAP4-9 KRTAP5-5 KRT14 LCE3B KRT17 KRTAP5-6 KRT6C KRTAP4-1 TSG101 KRT4 KRTAP19-3 PIP5K1A KRT7 KRT35 CTSV KRTAP10-3 CNFN KRTAP20-1 TGM5 NUMA1 SCEL VDR PALLD KRT27 KRTAP19-1 KRTAP13-4 KRT10 GRHL1 CELA2A SPRR1A ZFP36L1 KRT26 KRT20 KRT72 KRTAP9-7 KRTAP4-6 ROCK2 TMEM79 FOXC1 PAX6 IL20 CBFB CD109 PLAAT4 KRT36 KRTAP1-3 SHARPIN S100A7 KRTAP27-1 DSG3 PI3 KRTAP2-4 KRTAP9-3 KRT40 BCL11B SPRR2E LCE2C KRTAP23-1 AKR1C3 SERPINB13 LCE5A KRTAP17-1 KRT25 MACROH2A1 KRTAP10-1 NOTCH1 ST14 KRT13 SFN KRTAP19-8 CSTA KRTAP5-2 MED1 DNASE1L2 CASP3 IRF6 KRT24 KRT9 KRT33A TXNIP CLIC4 KRTAP5-7 CDH3 LCE1F KRT32 IFT74 DSC1 PPHLN1 KRTAP10-11 DSG2 KRTAP21-2 RUNX1 MAP2K1 KRTAP4-8 PERP LATS1 CYP26B1 KRTAP10-2 KRT8 RBPJ KRTAP1-1 IVL FLG KRTAP9-2 KLK13 KRTAP19-7 KRTAP9-9 SPRR2F KRTAP6-3 KDF1 KRTAP25-1 CAPN1 CASP14 LIPN KRTAP3-1 CTSL KRT83 KRTAP13-3 KRT34 KRTAP21-3 PKP2 KRTAP5-8 BCR OVOL2 DSP JUP FOSL2 KRTAP10-5 KRTAP10-6 KRTAP4-3 KRT76 KRTAP10-7 KRTAP10-9 KRT80 KRT16 KRTAP12-3 FOXN1 TGM1 ROCK1 POU3F1 AQP3 LCE2A WNT5A KRT73 LCE3D EVPL GRHL2 KRTAP12-2 KRTAP9-8 LIPK REG3G KRT31 KAZN KRT85 LCE6A ANXA1 SRSF6 EPHA2 FLNB KRTAP24-1 KRTAP19-4 KLK12 SPINK6 KRT23 LCE1C KRTAP9-1 TRIM16 LCE2B KLK14 KRT71 KRTAP13-2 LCE1D KRT18 PKP4 KRTAP2-3 KRTAP10-12 KRT77

Column: iovs-66-11-59_s003.xlsx-Sheet1-Unnamed_2
Genes (911): IL36RN ODAD1 ERAP1 UBB MNS1 CIB1 MPLKIP WDR26 XPNPEP3 SLC35A1 KIAA0586 EBP F13A1 ADAT3 IL21 HSPA9 IRF2BP2 SCNN1G USP8 JMJD1C FASLG ODAD3 CD3D CD28 GATA6 TBL2 RUNX2 RFXANK HBB CLDN1 WAS DLL1 EGFR CD27 MT-CO1 GPR35 FAT4 KRT18 DDR2 LBR LSS NAXD BRAF ARPC1B CCBE1 DSE RSPH4A GAS1 RAB7A HYOU1 HSD3B7 ROR2 TNFRSF1A PIGN PGM1 NKX2-5 ZIC2 CYSLTR2 HLA-B CDC73 ZBTB16 FCGR3A HDAC8 GANAB APOE PMM2 LMX1B LMNA DNASE1 ATP7B MET NEK9 SPTLC2 KRT16 BCS1L FGFR1 STX16 DKC1 SKIC3 TG BMP4 CD79B HSD3B2 CCT5 BICC1 GORAB SUOX IL17F DNAH9 SKIC2 RRAS2 MYD88 FGFR3 MMACHC SDHC AKT1 NHP2 XDH FOXH1 TNFRSF11A DNAJB13 CAT SLC25A13 TNFRSF13B GJB3 AK2 ORC6 CTLA4 CLIP2 CFHR5 ADAMTS3 KRT9 DLK1 CYP7B1 PTPN2 NELFA GP1BB SRD5A3 CD79A PPARG TLL1 KLRC4 CARD8 CSPP1 POLR3A NLRP3 TRAF3IP2 UBAC2 MYH9 APC2 SFTPB ERCC2 NBN ANO5 NME8 MT-ND4 FGF3 RETREG1 PRG4 TGM5 SERPINA1 A2ML1 PLXND1 UMOD IL10RA FLVCR1 TFRC LTBP3 GINS1 PDHA1 MBL2 SPAG1 CARD14 GTF2H5 CD151 IL17RA ATL1 WDR19 SLC9A3 ADAR CTSK GNAQ SEC24C BCOR AXIN1 FOXD3 NABP1 COL4A6 GAS2L2 RBM8A RET DLG1 RNF168 CD247 ADA SHANK3 LHCGR DNAI2 ATN1 HAVCR2 KRT1 TBL1XR1 CHD7 IARS2 MST1 SHH ATAD1 SLC7A7 RYR1 NFE2L2 MT-ND1 ORAI1 DNAL1 ATOH7 DNAH11 PIGA MPDU1 SF3B1 DNAAF2 ARVCF FERMT3 AFF4 SH2D1A SLC12A3 NOD2 PAFAH1B1 HNRNPA2B1 NPM1 TBX20 IKBKG MAGI2 EDARADD ERCC4 NSD2 MTHFD1 CAV1 AP2S1 GRHL3 MCIDAS KAT6A ICOS TGFBR2 COG6 SPTA1 PHGDH BTK RAC2 TCF4 UNC119 GTF2IRD1 STING1 CHST14 MRTFA RPL11 KCTD1 IL1RN TCIRG1 CRIPTO SMARCA2 NLRC4 PNPLA2 HGD ANK1 MAB21L1 RBP4 JAK1 NCKAP1L INAVA ACADVL RNASEH2C IFIH1 IRF6 SREBF1 KRT14 KRT5 EXTL3 UNG LETM1 HLCS SDHA PARN PRMT7 CDON PIK3CD STXBP1 KIF15 CITED2 B2M GLRA1 NXN ALOXE3 TRPM4 LAMA3 BLM SRP54 DSG1 RANBP2 TGDS TNFSF15 TCF3 BAP1 PSEN1 MDM4 XPA APOC2 GTF2I SLC25A24 CRLF1 NFKB1 MTAP TLK2 ZMYND10 SMARCAD1 MS4A2 IGSF3 IL4R SPIB DNAAF4 EDA POMP PTEN XPC ADAMTS2 FCGR2A SHOC2 IRF9 PRSS1 KDF1 ABCB1 LONP1 ARHGAP29 IDS PCCA AP3B1 DDB2 CIITA IGLL1 NCSTN SRCAP IL12B C4B STAT5B NTRK1 OFD1 MME NUP107 GATA4 GJB2 ERCC1 IL2RA COPA TAP2 IL12RB1 CXCR4 DGKE CLCN7 BCKDHB FANCF MAPK1 SPINK5 VPS33B CLEC7A LIMK1 CTSC GTF2E2 FCN3 NAA10 CACNA1C MAP3K7 COL2A1 MYH6 MMUT SCNN1B PURA MMEL1 GNA11 RREB1 EFEMP2 MEN1 FOXP3 APOA1 NKX2-1 AEBP1 NIPAL4 ZAP70 PSMB4 MEFV ANAPC1 COL11A2 NCF2 PKHD1 TKFC GNPTAB SLC37A4 PLCG2 IRF5 ABCA3 APC CD40LG ABCA12 HIRA WRAP53 CLCNKB DISP1 SAMHD1 TIMM8A RTL1 C1S DNAAF11 ERCC3 TP53 IL2RB PSENEN GLI2 IL18BP TGFB3 AP1S3 PANK2 ELANE ATP7A CTC1 NSD1 HOXA13 CDH1 TPP2 IRAK1 NR2F2 LAMC2 GNAS CYBB FOXJ1 DCDC2 ANKRD11 IL2RG KCNJ6 COL3A1 SEC23B SHPK ABCB4 POLE GLIS3 STAT2 DDX41 FOXP1 AUTS2 C5 C3 ADAM17 CAPN3 NGF PKD1 CERS3 LIPN PDGFRL RNF113A BTD WDR1 VIPAS39 GFI1 CFTR PAX6 AGPAT2 CFAP410 C4A XIAP KDSR KIT BTNL2 SPINK1 KNSTRN POLH RIPK1 FIP1L1 COL7A1 LMBRD1 NSUN2 HLA-DQA1 CYBC1 ABCC6 GBA1 IL10RB SLCO2A1 LAMB3 CD3E PLG UFD1 LAMA2 FERMT1 TINF2 MORC2 GLRB ZNF750 SULT2B1 FLG CRELD1 CFB MS4A1 DNMT3B MTTP SAMD9 ACTA1 CCDC40 IL7R IL6R KRT8 PAPSS2 TBX4 NOP10 RARA CCNO NOTCH2 POLG SMARCC2 GUSB PNPLA1 SCNN1A RFXAP MEIS2 CCR1 ALMS1 PLOD1 HLA-DPB1 CAPN5 MT-CO2 SH3KBP1 LIG4 CST6 GJB4 WDR35 CFAP221 CYBA SPTLC1 PIK3R1 REV3L JAK3 AIRE RELB TNPO3 NECTIN1 PDGFRA HYDIN WNT4 BCKDHA DZIP1L GSN SPEF2 ITGA6 OSTM1 RNASEH2A FOXC2 KRT17 NHLRC1 TNFSF11 COX4I2 IARS1 ODAD4 RSPH1 HLA-DQB1 SLC4A1 NIPBL SETD2 TERT PEPD NFIX MMP1 SDR9C7 IKBKB STK36 LACC1 GATA1 GJC2 CD3G IQSEC2 HLA-C MVK PLEC PRKACA ERCC6 DNAJC21 TBX1 CDH23 SLC25A15 FLI1 EPM2A PRTN3 ODAD2 CLTCL1 RNF125 PNP GJB6 SMARCD2 NADK2 IFNG TBCK ERCC5 LYST ITK FOXN1 LRRC56 FMR1 TBX2 CARD11 F5 IL6 BCL11B HBA2 MIF VPS33A WIPF1 ENPP1 CTSB PRF1 IFT172 CARMIL2 TREX1 TNFRSF13C CACNA1G IL6ST LPL BPTF CFAP300 DRC1 SP110 SNX10 C1QB HDAC4 EPG5 COMT PSMB9 EMP2 TGM1 SMC1A RSPH3 AIP F13B TTC7A TAPBP CASP10 COG8 SDCCAG8 SLC39A4 PKD2 BCL10 CARD9 PIK3CA PRKAR1A DNAAF5 CCDC39 ECM1 BAZ1B PSTPIP1 EFL1 MGP COL4A4 RASGRP1 ITGB4 P4HTM NOS1 MBTPS2 GJA1 ERCC8 TNFAIP3 JAK2 RNASEH2B IL10 TBX19 PLCD1 CBS HLA-A FGA ITCH HLA-DPA1 H6PD SLC6A19 AMACR COL5A2 MAF SH3PXD2B SLC35C1 MASP2 ZFAT SPP1 PLEKHM1 EDAR DLX4 DNAAF1 ATP8B1 ACP5 TK2 ZEB1 DNAH5 NFKB2 KIF11 SMAD3 CTRC SGCG TNFRSF1B RAI1 MSMO1 TNFSF12 DRC4 KPTN DNAI1 TP63 NSMCE2 ZBTB24 HMGCL CYP7A1 DNAAF19 GATA2 PCCB TAP1 SMC3 TARS1 FGF8 POLA1 NLRP12 FGFR2 DNMT1 UROS CD81 PRSS2 FCGR2B SIX3 C1QC CASR KDM6A STX11 HPS1 NDUFS3 DPF2 POR UBA1 C1QA FLT4 TRAPPC11 IL17RC STAT4 ZNF341 CREBBP G6PC1 SDHB IL12A STXBP2 TRAF6 IGF2R CDKN1B ELN FOXE3 DHCR7 EP300 COL4A3 TBC1D24 NCF1 RBCK1 LPIN2 UBE2A PAH RHOH ESR1 ALDH3A2 SIK3 TAF1 MYCN FAS LRRC8A FBLN5 CASP8 XYLT1 BACH2 GPHN SELENON PTPN22 MAGT1 ITGB2 MNX1 MSN COL5A1 PRKCD STUB1 FECH MAN2B1 CFI HYAL1 FLNA NCF4 GPR101 NLRP1 LRRC32 SETBP1 EPB42 NF1 ERF ATL3 PLA2G6 LMNB2 PTCH1 NSMCE3 CD19 PSMB8 LEP FMO3 ACTG2 SLC6A5 ACTC1 DEAF1 CDK10 RPGR MT-CO3 CIDEC PTCD3 KRT10 KYNU TGFBR1 TGFB1 LCK DRC2 KMT2A ADA2 RTEL1 LRBA TLR4 ST14 RFC2 JAGN1 PKP1 BSCL2 BRCA1 CPA1 ZEB2 ALOX12B IRF8 MALT1 MED25 MYSM1 IRGM SCN9A SETD5 CTNNB1 RAC1 MLX LYZ SLC30A2 HLA-DRB1 POU2AF1 KMT2D SLC2A10 NEK10 MT-ND5 DNAH1 IL7 TGIF1 CR2 AP1B1 DBT USB1 RAG2 C1R PGM3 RFX5 MSX1 ASAH1 TMC6 TTC12 DNAAF6 GATA3 KANSL1 LAGE3 NUMA1 CFAP298 FLII SBDS PRKDC TEK BNC2 RSPH9 AGA PML CYP4F22 RTTN STAT1 SPTB SFTPC ANKRD55 DCLRE1C MLXIPL DNAAF3 NR3C1 VEGFC TKT OCRL IFNGR1 FAM111B SRY PSPH MCCC2 BIRC3 COL4A5 TBCD IVNS1ABP TGFB2 PSMD12 OPLAH SLC29A3 TMC8 DNASE1L3 IL23R SOX18 PCYT1A PIEZO1 MPV17 MT-ND6 OTULIN RAD21 CD55 RAG1 PLA2G7 HPGD IKZF1 STAT3 DOCK8 ATM PTPRC HBA1 IL21R CSTA STAG2 GPIHBP1 BLNK NODAL CCDC47

Column: iovs-66-11-59_s003.xlsx-Sheet1-Unnamed_3
Genes (129): ATP5F1D NDUFB1 NDUFB5 NDUFA6 MT-CO1 NDUFV2 UQCRC2 COX10 ATP6V1G2 MT-ATP8 COX6A2 PPA2 ATP5PB NDUFB4 COX7B2 UQCR11 COX17 COX6B2 NDUFS3 NDUFA11 NDUFS2 ATP6V0E2 NDUFA7 ATP12A COX6B1 COX4I2 NDUFS6 ATP6V1C1 ATP5PF MT-ND5 UQCRFS1 COX6A1 ATP5F1A NDUFAB1 UQCR10 NDUFA5 ATP6V0A4 ATP5F1C COX5A ATP6V1G1 COXFA4L2 ATP4A SDHD NDUFC1 ATP6V1B2 ATP6V1A NDUFS4 UQCRQ COX6C UQCRC1 ATP6V0D1 UQCRHL CYC1 TCIRG1 ATP5MC2 ATP5MF MT-ND1 COX4I1 ATP5F1B MT-CO3 MT-ATP6 COX7B ATP5F1E COX7C COX7A2L COX7A2 NDUFS7 ATP6V1H ATP6V1F NDUFS5 COX7A1 PPA1 NDUFA8 SDHA NDUFB3 COXFA4 MT-ND4 ATP6V0D2 ATP4B NDUFB2 SDHC NDUFV1 SDHB ATP6V0C ATP5MC3 NDUFA1 ATP6V1E2 ATP6V1B1 MT-ND4L ATP6V0A2 ATP6V1E1 ATP6V0A1 ATP6AP1 ATP5MC1 UQCRH ATP5PO NDUFB10 NDUFB9 MT-CO2 ATP5ME NDUFA10 MT-ND3 COX8A NDUFA2 LHPP COX5B MT-CYB ATP6V1C2 ATP6V0E1 ATP6V0B COX11 NDUFA3 COX8C ATP6V1G3 NDUFA9 NDUFS8 NDUFV3 ATP6V1D NDUFS1 COX15 ATP5PD NDUFB6 ATP5MG MT-ND2 NDUFB7 NDUFB8 MT-ND6 NDUFC2 UQCRB

Column: iovs-66-11-59_s003.xlsx-Sheet1-Unnamed_4
Genes (62): LDHAL6B PDHA1 G6PC1 ALDOA ACSS2 ALDH1A3 ALDH3B2 AKR1A1 PKLR DLAT ACSS1 PGAM4 LDHAL6A ADH7 ADH1A HK1 ALDH7A1 PFKP ADH1B BPGM TPI1 GPI PGK1 ENO3 ALDH1B1 PKM ADH4 ENO1 LDHA ALDH3A1 PDHB PFKM PGAM1 PGM2 ADH1C ALDOB GCK PCK2 ALDH9A1 G6PC2 GAPDH PGAM2 PFKL ADH6 HK2 ENO2 LDHB PGM1 FBP1 GALM PDHA2 PGK2 PCK1 ADH5 ALDH3B1 ALDH3A2 HK3 FBP2 ALDH2 LDHC ALDOC DLD

Column: iovs-66-11-59_s003.xlsx-Sheet1-Unnamed_5
Genes (103): PRKCD KIR2DL4 B2M WNT16 MIF ECRG4 ICAM1 NOX4 LIMS1 BCL2 MAGEA2 MAGEA2B NUP62 HRAS WRN TBX3 LMNA FZR1 KRAS RSL1D1 MME ZMPSTE24 AKT3 RBL1 ZKSCAN3 ING2 ZNF354A TP53 TBX2 SMC6 CGAS CHEK1 TWIST1 BRCA2 MARCHF5 FOXM1 YPEL3 SMC5 SIRT1 ERCC1 CALR ROMO1 ATM ARG2 TP63 PAWR HMGA2 MAP2K1 PLA2R1 CDKN2B MORC3 SERPINE1 WNT1 MAPK14 TERT DNAJA3 HLA-G CHEK2 SOD1 PTEN CDKN2A BMAL1 PRKDC NPM1 MTOR NEK6 PNPT1 ATR H2AX ULK3 YBX1 VASH1 ZNF277 PDCD4 PRELP MNT BMPR1A OPA1 PLK2 ABL1 CDKN1A NEK4 BCL2L12 TERF2 CTC1 NUAK1 NSMCE2 SLC30A10 KAT6A PML CDK6 ID2 BCL6 BGLAP MAPKAPK5 SRF PRMT6 ZMIZ1 EEF1E1 FBXO5 MAP3K3 SPI1 HMGA1
